Source: Rummagene, which extracts columns of genes from supplementary tables. Genes are given as human symbols even where the study used another organism, and not in the table's order.

Genes (1730): ELMO2 ARFIP1 EXOC6 CRYBG1 TAX1BP1 ACTB MAP4K4 SOCS7 CLCN3 ANXA2 SRPK2 GIMAP8 APOBEC3A MICU1 PHKA2 INPP5A ARL6IP6 NOTCH2NLA NOL10 TIMP2 CDC42SE1 CBFA2T3 INSIG1 SLC25A37 PRKACA ZNF106 RPL7L1 MOSPD2 ST3GAL5 ZFAND5 MARK2 C19orf38 PSTPIP2 COP1 TYW1B NCOA6 TET3 LIMS1 BCL2L11 TAP1 PPIG ZNF438 PANK2 SLC25A12 VCPIP1 SETD1B CEPT1 ERBIN ZNF207 FGD3 RRP12 ADD1 CHIC2 MT-ND2 ATP5F1E SPTLC2 ERLIN1 DYNC1LI2 CNIH4 HRH2 SEPTIN9 RSPRY1 MT-ND4 TNFSF13B VSIR SLC19A1 SLMAP LY86 ADGRE2 ADSS2 RPS6KB1 RNF166 MAP3K1 TTC33 MAP3K20 TLR2 SLC44A2 PRPF18 UBE2D1 UNC13D KSR1 RASSF5 C5AR1 MYH9 AP2A1 TECPR2 SP1 PSAP RBBP8 PTPN2 PLA2G4A SUN2 GLIPR1 CNBP BAX MED4 RAB24 DNAJC7 SNAPC3 MYOF SUPT20H AGTPBP1 CD300A SLC20A1 TMBIM4 LAPTM4A ACSS2 POLD4 ABHD6 PIGF C1RL PRDM10 ARPC1A DCP2 TSC22D3 TASP1 C19orf25 PDE6D HPSE SERPINA1 OXA1L HERPUD2 OLA1 CD1D CDC5L RBM27 RAB6A JUNB NCOA2 WDFY1 FBXL5 TOP1 MYADM CTBS SGPL1 UBASH3B TMEM131 CARS1 GBP1 ASAH1 CASP1 LATS2 TMEM33 DENND1A RBM3 PXN ZBTB7A HNRNPK KIAA0930 PPM1B PLXNB2 HMBOX1 GIMAP1 SLC25A40 PPP2R3C SESTD1 GUSB AGTRAP PPM1F RPL6 VPS37C TRIM22 HNRNPU IL17RA TTLL4 ZNFX1 SCLT1 EXOSC1 OAZ2 FRMD3 SERF2 UXS1 ATG3 FOXO1 SNX18 SMIM14 BLTP1 OAZ1 RPS9 SLX4IP AFTPH DOCK2 RNF175 SEMA4A CAMKK2 PACC1 MIDN RPL27 RPS2 AGO4 SLC11A1 SNTB1 INSIG2 FGD2 RAB4B MS4A14 ALDH2 PSIP1 SMC3 NFAT5 PPP1CB SNX10 RHOT1 GDAP2 ZBTB11 SLTM USP49 DHX15 CIMAP1B CORO1C IMPDH1 RNF2 MAPK14 EIF3A E2F3 SNAP29 SNX30 CAPZA1 HM13 FBXO9 PPP1R7 SELL CFDP1 SEMA4B BCR ARL6IP5 SSBP4 FNDC3B SPSB3 RAPGEF2 SYTL1 OAS1 CAPN2 HADHA STK38 NAGK RPF1 POGLUT1 TET2 GPD2 UCHL3 NPTN IGSF6 ERMP1 RHOG PDLIM5 NCF2 KRAS FGR AP1M1 RUFY4 FBXO38 MARK4 TFCP2 QRSL1 TMTC1 MBD2 AP3S2 SVIL PDZD8 PTBP2 PTTG1IP DNAJC5 ZSWIM7 BIN3 EIF4EBP2 ARPC1B TBC1D2 BCL2A1 NT5C2 TLR1 TAF1D ARHGAP19 RILPL2 RIPOR2 ACVR1B PRCP NUMB LYN SCARB2 RNF111 SMAP2 SUSD1 LDLRAD3 PAK1 CCDC69 LRRC25 CLPB RNF130 MNDA ACAP2 TRA2A EPSTI1 GNB2 KLHL8 SMCO4 TOR1AIP1 SUSD6 ZC3H3 ANKRD13A LTN1 ANKIB1 MAP3K7CL LIPA XRN1 SCIMP CCPG1 IGF2R TSC22D2 PLBD1 SP3 MAP3K5 MAPKAPK3 VPS29 CAMK2D INTS7 FLOT2 SLC24A4 RAB2A APOL3 VASP EIF3M ARF1 SSBP3 LRRC8D LAPTM5 NFATC2IP DAPK1 HLA-F SELENOO APOL2 TLE4 NLRC4 TJP2 PIP5K1B PAPOLA TCIRG1 NEK4 CD58 NSFL1C TAOK1 RAP1A CYP27A1 PPT1 CNOT2 RBM39 BAG4 CCDC88C CSF3R LILRA6 CPD SHISA5 PREP PHF20L1 CTBP2 SKAP2 RNF13 ENO1 SNX14 YWHAE ATOSB PIK3CB DNAJB6 STK40 S100A9 SH3BP1 HDHD5 AKAP13 SASH3 ECPAS TBC1D8 ABRAXAS2 PLXNC1 GPR65 CD36 PPP4R2 TAOK3 LYST GDI2 LIPN ZBTB18 VDR TLE3 CARD19 ATG16L2 ZNF217 AIF1 TSPO HLA-C PRAM1 RAP1B TMSB10 PSEN1 HSH2D ITGAE MYCBP2 LRRFIP2 GK5 SLC2A6 SFT2D2 TSLIG1 STAT3 MINDY3 SLC8A1 CLK4 HOOK3 TTC1 NME8 BTG1 SEMA3C GOLM2 KIAA0232 GIMAP7 MCMBP UHMK1 ANO10 DECR1 VPS35 OGDH ESRRA PISD TMEM131L TMBIM6 DPF2 CCNY GALNT3 FYB1 PRKAR1A PHC2 MR1 NMNAT1 NCOA1 FCAR KDM6A PSME1 ZNF169 LEPROT ZC3H7A NBPF26 B2M TANK ICAM2 ATP6V0E1 CSNK1G1 TNFSF13 DAP TIAM2 TMOD2 UBE2D3 MTPN LCORL FKBP1A HIKESHI AFG1L STK3 DTX3L JAK2 RPL12 PGS1 SRSF2 GSTO1 FLII ACTR2 HLA-E NCF1 RNF149 IFRD1 UBE2J1 WDR49 AP1S2 SLC25A25 AAGAB SMAP1 NRDC XIAP FCGR3A DUS2 SLC30A9 PKN1 MACROH2A1 SMAD3 RAB27A CATIP TSPAN14 SH2B2 PPP2R5E EMILIN2 TAPBP CCR1 SRGN YWHAZ CD300E MOB1A EEA1 NAP1L1 SNAP23 IPMK CARS2 TMEM144 GPBP1 STX6 NUP210 FBXW7 MT-CYB MBNL1 PKM PIK3C3 RGS18 ARHGEF18 ARFGEF1 GK TUT7 ATP11C WASHC2C ULK1 SDHB SPECC1 FAM177A1 IFNGR2 MT-ND4L SIRAL2 ZMIZ1 RMDN2 LMO2 BCL6 BACH1 ATG13 TMEM71 NACC2 QSOX1 TPCN2 NFE2L2 DMTF1 ABCB10 RAB5A ZCWPW1 SPN SERTAD2 SDCBP ARL6IP4 DGKG TALDO1 SPPL2A CDA ACP3 CD68 PLD1 NUP153 SPIDR SELPLG KIAA0319L RIC1 ZYX ZRSR2 VTA1 OSCAR UIMC1 ENY2 ANKRD22 TOM1 HEATR3 DAZAP2 DUSP18 PTAR1 UBE2E2 ARAP1 SLC35A1 SLC12A9 BRI3 PDCD6IP PPP4R3A MARCHF1 NLRP12 GRB2 SGMS2 CMIP ZNF518A PHF21A AQR TIGAR ALOX5 ITGAL BCL11A PDCD10 TBL1X RPL38 XXYLT1 SH2D3C C9orf72 GAB1 CA5B ADGRE3 NMI ZDHHC5 KPNA1 SLC39A9 ADCY9 SMAD2 PCBP2 GAPT GMFG NIN LPCAT1 KCNAB2 LAMP2 TSHZ3 KDM4B CSTA EXT1 BID LSP1 TM9SF4 BMAL1 CPSF2 C1orf162 CDH23 C4orf33 WSB1 DOCK8 JARID2 CHST15 CBL U2SURP FAM111A GTPBP10 NHSL2 MICAL2 RPS24 CST3 HMGXB4 H3-3A TYK2 SMG5 GMDS IRF9 DGKD GPSM3 CRK SIN3B GRIK1 CDC42 MIA2 REEP3 AQP9 LMTK2 RTN4 SLC46A2 NFKB2 CD300LB MCU TNFAIP2 SIRT7 TFEB SERPINB1 SCO2 RALB KLF13 PHYKPL FAM133B NAPA FKBP15 KIF13A OSTM1 RAF1 TMEM164 IL15 ST8SIA4 NIBAN2 SBF2 FLVCR2 MXI1 VPS41 KIDINS220 RUSC2 SNX20 HDX MSH3 AATF DRC2 STXBP3 INKA2 ARHGAP17 WAC SAT1 IFI30 SLC43A2 CHD3 SIGLEC7 PLEKHM1 CAMTA2 PAK2 TMUB2 PATL1 TBXAS1 RNF144B RPS13 ABAT NOTCH2NLC FAM110A KPNA4 POR MIS18BP1 EMP3 TMEM87A ZNF592 FES PIGX SLC38A10 PXK DENND6A NFKB1 CYTIP EPC2 SLC15A4 HBB DDX60 EEPD1 LARP4B SLFN11 CD37 ADGRE5 LGALS9 MPEG1 IDH3A SBNO1 CERS6 ADGRE1 ARPC3 ANO6 STIM1 CRYBG3 NOD2 PLAC8 RAB3D GNAI3 KIAA1958 PYROXD1 STAT2 CXorf38 DIAPH1 SIGLEC9 NACA ABHD8 TRIM26 BST1 ARRDC1 CYBB S100A6 DPEP2 VPS13B FBN2 TMA7 MX2 NNT CPQ ERAP1 ZNF267 EEF1G P2RX1 PIP4P2 HACD4 MAP2K3 PPM1L ORC4 OPA3 MTF1 ZNG1E RABGAP1 EVI2B DIAPH2 LRPAP1 NOTCH2 SLC25A13 TMEM260 EZR RIT1 MBOAT1 EVI5 PTPRE TP53 RASSF2 USP25 FTH1 GALC TES UBAP1 SMG7 RBM5 POLK ERICH1 KLHDC10 UBE2O NDUFB1 PTPN18 S100A4 C8orf76 KRR1 CEP162 GALK2 PTEN TMEM179B BRD7 UBP1 AKIRIN2 CYB5R4 PDE8A ZNF710 RAB10 SIRPD HADHB ARSG ARHGDIB CYSLTR1 DLD MLKL RAB7A SIK3 YIPF4 CAST SLC22A4 CHN2 NSD1 CPT1A TASOR2 GNG5 HBA2 CCDC126 NECAP2 CEP152 SERPINB8 DGCR2 OPRM1 DYNLT1 PIK3AP1 TRPS1 STAM2 DMXL2 MTHFS FMNL1 MOB3B SCPEP1 BAZ2B DYM IRAK3 FAM193B SNX16 PWWP2A CAMK1 MAP3K2 LILRA1 RPL39 ATP6AP2 CAP1 MTCH1 METTL25 DYSF XYLT1 CREBBP KIF5B GAPDH SAMD8 EIF4E2 ATP6V1A CAPNS1 STPG4 SLCO3A1 FCER1G RNF10 SLC12A6 ACSL4 DHRSX RAB8B FCN1 RC3H1 MRPS5 GRIPAP1 CALML4 ST3GAL2 CSNK1A1 PRKCE TGFBR2 PDSS2 TKT CLMN FAM168A TCP11L2 HCK LRRFIP1 FAM151B AGPAT4 WASHC2A UPP1 USP3 PPCS ARPC4 EIF3K BLTP3B RARA ELP4 TAGAP ANKRD13D PCSK5 TUBA1A CCZ1B S100Z RHD CDC50A SIPA1L1 SHKBP1 MT-ATP6 TNFSF10 ITGB2 WDR37 BPNT2 KCTD20 RIOK3 TDRD7 CWC27 PFDN5 GLIPR2 STK10 ITCH IL10RB MICAL1 SLC9A1 RNPEP SCAF4 SYNGR2 NAAA KMT5B PTP4A2 MSN TSPAN16 SYNJ1 MTRR HDLBP ANKFY1 HSPA4 CD48 KDM2A PPP2R2A MAPKAPK2 CTSH CPSF7 ACTR3 NEK9 FAM204A TICAM2 IPCEF1 CD44 LIN7A SPEN TYROBP TAF2 JAZF1 TXNDC11 FAR1 LTA4H PSMA6 MCTP1 SPG11 GNS ZNF516 TAF3 FMO5 CDC42EP3 ARNT STYXL1 MT-ND5 MTMR3 WAS SERPINB9 CD300C RARS2 FIG4 DCP1A CEBPD C2CD3 GBP4 DENND10 RPL35 MOSMO GCNT2 RNF138 CDC73 PNPLA6 OSBPL5 SQOR FEM1C LRRC8B PILRA INSL6 QTRT2 SLC15A2 DOK3 ITGAX DNASE1 ATP1A1 EIF3H GSR STRN4 S100A8 NAA38 TTC21B AOAH TMEM59 SRD5A1 CLCN7 LRP1 TMEM267 ABHD3 AGO2 PTGIR CAT NEDD9 SMNDC1 MGRN1 UBA3 ENTPD1 BTRC TIPRL GPR141 SH3RF1 MAST3 HNRNPDL P2RY13 STXBP2 TOP3A BTBD7 WARS1 CCNT2 ARHGAP27 TGOLN2 SHOC2 PSPC1 BORCS7 PPP1R12C ATP11A NSUN3 REPS1 TRIM13 IFNAR2 ADK PTGER4 SNX27 GAB2 SLC22A15 LACTB TNFRSF8 PPARGC1B ZNF143 SNRK TMEM167A PICALM TM2D1 IKZF1 AIM2 UBR1 CSGALNACT2 IQSEC1 DNAJA1 ATXN3 TMEM50A MT-ND1 TRIQK POU2F2 STS TRIM38 ATP6V1B2 RNF24 TNKS2 LTBR RARS1 PIEZO1 NFAM1 SS18L1 HVCN1 CD300LF UBXN11 FGD4 IRAG2 LAMTOR4 RELT LILRB1 RAP2C MEGF9 CELF1 TNFRSF1A MAPK8 SULT1A1 AP4E1 CSNK2A1 TVP23B YWHAB SLC16A7 LAT2 PRKCD AHR UQCRC2 HSD17B11 RPL31 RPS12 ARL8B PTPN12 DNTTIP1 HEXB ACER3 SLC35F5 NOCT LNPEP RAB21 XRN2 RALGAPB CPPED1 TMA16 SIK2 SLC16A6 USP32 PSMA4 ZNF277 XPR1 CRTC3 ASCC3 RAB18 ADA2 MIER1 N4BP1 LILRB3 RECQL CCDC12 TSC22D1 OSBPL8 FYN VMP1 SCFD1 TMTC4 FRMD8 TSPAN32 CCZ1 VCL TNFRSF10B STX11 OMA1 YPEL2 KLHL18 HLA-A MX1 VTI1A SIGLEC10 TG CLN5 SLFN12 INPP4A THEMIS2 TAF1B PAFAH1B2 TRAF3IP3 N4BP2L1 NXF1 LILRA2 WTAP CHMP3 CEBPB CTIF LYPLA1 FAM117B TBC1D23 PAFAH1B1 FGL2 TPMT DNAJC10 NBEAL2 ADAM17 SLC6A6 PPFIA1 GCH1 DOCK5 ERGIC1 TUG1 IWS1 SOS2 SLAIN2 DHX57 COTL1 SRBD1 UTRN UBTD1 TAP2 UBE2R2 HK2 MBTD1 CWC25 CERT1 SEC24D UBE2Z CDC40 EAF2 DOK2 ITPRID2 PLCB1 NR3C1 COMT BICD2 SPATA1 LMNB1 BIN2 ACSL1 AMPD2 MED13L CHUK DENND5A OTUD4 HLA-B WWP2 SYNE3 CSK ARHGAP1 RASGRP4 PRPSAP1 ATF7 KCNE1 GM2A BICRAL RNF141 LIMK2 ABI3 SIDT2 STAT6 GRINA TP53BP2 SLC25A24 TBCK STK17B SIRPB1 ZNF804A ABTB3 SAMSN1 TAFA2 APAF1 RHOQ SLC35E3 RCSD1 SMARCD3 ZNF407 IRF2 CTSS CHORDC1 VAPA PADI4 PPP1R12B MT-CO3 MBD4 NLRC5 USP8 NCLN RAD23B APH1B LCP1 ADAMTSL4 COQ2 WASF2 FAM241A PNKD USP15 HECTD4 OXSR1 EFHD2 GPCPD1 TMEM176B GLG1 MAP2K1 FBP1 PELI2 ZDHHC7 RAB37 BCL2L13 ERP44 HMGN3 ADAM10 NINJ2 RAB5IF CFP TFEC ST6GALNAC3 CALM2 WBP4 CLEC12A C11orf21 BLVRA NUP58 PRR13 RAB40C HIVEP1 YTHDF3 RIN3 CD55 HIPK2 OGFR UBL3 PGD CLEC7A RAP1GAP2 STX12 CARD16 ATP13A3 IL1RAP FLT3 CSPP1 ACOT9 SAMD9L NDST1 TMOD3 APLP2 LPGAT1 DCLRE1C ITPK1 CCDC30 PRKAG2 KATNIP CCR2 ANP32A CD86 SELENOF ASAP1 APC EP300 SFXN5 DUSP1 ATP10D SIRPB2 STK38L VCAN ARID1A SPI1 PNPLA8 AGO1 POLD3 CD244 KYNU AHCYL2 PLAUR CYBA CUL1 MARK3 TACC3 ERC1 NRG1 RP2 SLC31A2 SORT1 TBK1 VPS4B ANTXR2 IL6R EPM2AIP1 RHOA RPL11 SMCHD1 CMTM6 STX16 SLA CYRIA CYSLTR2 ELF2 FASTKD1 KLHL2 UBXN2B ZC3H13 DEF8 UBR2 NDE1 NCOA3 TNFRSF1B CDYL2 GASK1B XRRA1 LFNG ACVR1 CHD1 SSH2 MRTFA CERK ITGA5 PCYT1A RNFT1 MXD1 SIL1 NADK DAPP1 STRN FRY IFIH1 SLC9D1 RPS3A ZFP36 WASHC4 RTN1 TRAF3 TMEM87B POMP CASP4 SEC11A RAB11FIP1 PGGT1B INTS8 MBOAT7 ORMDL1 UBE4A ATXN2 MEFV GLT1D1 CHP1 SEC24B SLC35A5 INSYN2B KMO RXRA CLEC4A EIF4A1 LYZ CD33 SLAMF7 TCF7L2 ATAD2B HIPK3 BRWD3 RC3H2 MTMR6 DDX21 LRRK2 RALGAPA2 NFXL1 PLSCR1 TRIR BOD1L1 RNASEK MT-CO1 RCOR1 KIAA0513 SEMA4D PLCL2 RSRP1 RGS2 TENT4B LPCAT3 AP3S1 RBCK1 SPAST DYNC1LI1 RPA2 GXYLT1 NFKBIZ FAM120A TIA1 EDEM3 AZI2 PPTC7 ZFR DHX34 NUP50 LEMD3 REEP5 HK3 PRKCB TASOR DOT1L SPG21 GRK3 SAMHD1 B4GALT5 CREB5 TECPR1 SLC71A2 ZFAND3 TLR8 PHIP ARRB1 PITPNA RYBP L3MBTL3 SLC36A4 NLRP3 DICER1 TYMP NMT1 KCNE3 PDK4 LMBRD1 QSER1 FOSL2 PSTPIP1 PTK2B PTGES3 ZSWIM6 CALCOCO2 HDAC4 MT-CO2 GALNT7 SMURF1 RGS19 INSR EIF4E3 SS18 PDIA3 XRCC4 MYO1F LST1 PTPN6 CX3CR1 CGAS BCAP29 FOXK1 PPP1R12A PARP9 VAV2 AP5M1 RBM47 CCNG2 GSK3B MT-ND3 PECAM1 SLC16A3 CCT3 BAZ1A PIGB GPBP1L1 SH3BGRL PSMB9 MAP3K11 ARMC8 KDM1B ATP2B1 TTC7A SNED1 TMEM170B MFN1 GBF1 NAMPT ITGA4 EIF4G2 DHRS7B R3HDM2 CLIP1 HAL IFNAR1 CPVL RPL9 GOLPH3 PLEC IL15RA NSD3 IQGAP1 NBN ADAP1 LILRA5 CD38 MYD88 SULF2 ECHDC1 GCA EEF1D ABHD5 CAMKMT YBX1 ASGR1 MANBA ATP8B1 CD302 SMC1A AREL1 TRAPPC8 OAS2 DPYD DNAJC3 TLN1 GSTK1 SH3BP2 CD93 MYO1G UBE2W GRN MTMR9 METTL9 LARS1 NCSTN PFKFB4 ATP6V0D1 ADD3 KAT8 NAPG STIMATE IKBIP VNN2 VEZF1 ULK2 MED27 PTPRJ PGK1 RAB3GAP2 ZNF385A CSNK1G2 TRIM8 C11orf58 TASL AMMECR1 KMT2C PTPRC RAB31 EZH1 ZNG1B PTDSS1 HAPSTR1 GNAI2 DDX60L MAP3K3 RIPK2 RPS6KC1 DUSP6 DNAJB14 MAPK1 SPOPL DNAJC21 CNOT4 PHACTR2 RNF146 PAPSS1 ZEB2 ACTN4 ACAA1 MAN2B2 CD46 CLEC4E MAP4 MPZL1 ARHGAP26 PHF14 CD164 MAPK1IP1L MT-ATP8 CLIP4 ELF4 GABBR1 RTN3 RSPH3 USP12 HNRNPD CCT5 SON NRROS TBC1D1 AP3B1 USF1 TTYH2 TRIP12 RASSF3 CUX1 ARK2N IRF1 IMPA2 NPEPPS LIMD2 MPP7 PRP4K PCMT1 SLC31A1 S100A11 FLNA CAPZA2 CC2D2A APOL6 KDM6B MCUB NT5C3A WDFY2 ALDH1A2 KLF2 JAML AGPAT3 STAT1 RBMX ECE1 EHBP1L1 GBP2 SERINC5 TMEM123 XAF1 SH3KBP1 HEBP2 NCOR2 ZNG1A SP110 SERINC1 VPS53 MVP IL27RA MRPS35 TRAFD1 TMEM154 TMEM165 GLUD1 ABHD13 PTPN9 RASGRP2 INO80 CHPT1 ARL11 JADE1 PPP2R5A RCHY1 LILRB2 SULT1B1 HK1 ZDHHC20 TMTC2 ANPEP SASH1 CTDSP1 ACSL5 CHMP4B TRIM25 PITPNB NDUFS4 GLTP MAN2A2 SBNO2 PPP2CA TMEM127 SRC NLRP1 TMPO
Column: 41467_2025_62964_MOESM10_ESM.xlsx-Granulo1-gene

Genes (303): ADGRE5 BAZ1A CTSS FRY SEC14L1 HRH2 CXCR2 ITPK1 FNIP1 BTNL8 AGTPBP1 RIPOR2 VNN2 NCOA2 ABCA7 DENND3 CPPED1 TLR6 IGF2R TNFRSF10C GPR141 STK40 ITGAX LIMK2 CHST15 RESF1 RGS2 HCK CYB5R4 EGLN1 SP110 IL1R1 ALOX5 BAZ2B UBR2 IQSEC1 ANPEP CEACAM4 SPOPL RNF24 JAML WIPF1 PLXNC1 PADI2 TMEM140 ZDHHC18 SIRPD VMP1 LIN7A NCF2 KCNJ15 LITAF SIRPB1 P2RY13 TRIM25 TREM1 LRRK2 CPQ SERPINA1 SELL NAMPT NCF1 MX2 ST8SIA4 ECE1 SLC2A3 UBE2D1 DPYD S100A8 PADI4 MED13L SMAP2 REPS2 HAL TNFSF10 CLEC4E CAMK1D CYRIB ZNF516 EPHB1 ORAI2 SIGLEC5 TBC1D1 ADGRE3 HBB GLT1D1 LYST PICALM TLR1 SRPK1 CSF3R DIP2B ADGRE2 RGS18 GBP5 FBXL5 NLRP12 GCA MME COP1 BIN2 RNF149 RASSF2 FMNL1 RALGAPA2 MYO1F SLC12A6 IGF1R ANKRD44 NCOA1 TET2 NEDD9 SEMA4D JARID2 VASP FNDC3B ACSL1 MEGF9 CREB5 FGD3 IL1R2 IL1RAP RTN3 ATG16L2 NBEAL2 MBOAT2 PTPRC PHF21A PACS1 NUAK2 KLHL2 NADK RAP1GAP2 CSF2RB ADAM8 IL17RA CPD BASP1 IPCEF1 SULF2 ASAP1 KIAA0513 SCLT1 APBB1IP EPB41 C5AR1 H2AC6 BCL6 TMEM164 AGO4 PARP8 MMP25 SSH2 TNRC6B LILRB3 ADGRG3 CFLAR DHX34 UBN1 LYN ABHD3 NFAM1 FPR1 FFAR2 SRPK2 SORL1 CNTNAP3 FKBP5 PTEN TMEM71 SIPA1L1 GAB2 TMEM272 SLC45A4 STK4 SLC11A1 TBXAS1 MBOAT7 LCP1 MEFV AQP9 HSH2D SNX10 CYP4F3 NLRP1 CDC42EP3 PFKFB4 BACH1 ENTPD1 FBXL13 ICAM3 USP15 TAFA2 PRKCB USP32 LST1 DDX60L CASP4 SLC44A2 TUT7 FLI1 RASGRP4 MXD1 ARHGAP26 PREX1 GBP2 DOCK8 FYB1 RASSF3 PROK2 CBL MGAM TMCC3 ALPL CEACAM3 LMNB1 RAB24 DOCK5 CYRIA PCNX1 GMFG CDA TMEM154 TPST1 SULT1B1 NDEL1 ACAP2 TECPR2 KY MBP KCNE3 MNDA FLOT2 ALDH1A2 NABP1 GK SGK1 SMCHD1 DGLUCY RAB11FIP1 SKAP2 EIF4E3 SRGN LPAR2 RAB27A ST6GALNAC3 ANKRD13A TSPAN16 PELI1 TALDO1 ABHD5 MTHFS IRF1 COTL1 SLC25A37 CR1 FCGR2A RBM47 RPS6KA5 JAK1 PILRA NT5C2 ELF2 DYSF S100A9 NUMB DPEP2 ZFAND3 MTMR6 NRXN1 HSD17B11 PIK3CD IRAG2 ALPK1 RAF1 ARHGAP15 FGR SLC6A6 HLA-B PTPRJ MCTP2 XPO6 SLCO3A1 CHST11 TMCC1 NIBAN1 ARHGAP9 SVIL STX3 EEPD1 BST1 CELF2 IGSF6 APOBEC3A MPZL3 PTK2B H3-3A CKLF EVI2B PDE3B TBL1X FCGR3B VSIR
Column: 41467_2025_62964_MOESM10_ESM.xlsx-Granulo2-gene

Genes (513): VDR TAP2 SLC7A5 TNFRSF21 RAB11FIP4 CCDC122 CSRP1 COL26A1 KLF8 CCDC88A TPM4 TTLL9 NAV1 RPS6KA4 ARHGAP31 ZNF827 CD83 CD38 RABGAP1L WARS1 EEF1D LRRK1 SPIB PPIB PACSIN1 ETV6 TMEM131 SEL1L3 USP13 GPR157 GSN PARM1 LSP1 CMTM4 CTNNB1 AFTPH MPEG1 SNX3 ADORA2B BRD2 TARBP1 SUSD6 DAPK2 LMTK2 SINHCAF MAN1A2 LMNB1 RBBP8 EIF5A RUFY3 HLA-B CCNYL1 ACTG1 SPATS2 BCL6 FHIP1A BATF3 NSMAF PDE8B POLR1C MTMR1 SHTN1 SLC12A3 ST7 AVEN PPA1 MED12L IDH3A PTPN22 TSPAN33 ST3GAL2 ST14 TSPAN13 FAM135A UCK2 AKIRIN2 CCDC126 PTGER3 CADM1 SMIM18 DENND5B NADK2 UBE2E2 CCDC6 PGAP1 RAB30 GFPT1 NUP210 TTYH2 CLECL1 ICAM1 ECPAS PDE1C KIF2A ENO4 FYN FARP2 ENPP1 RFXAP ECE1 SFT2D2 RAB29 MCCC2 IRF4 ALCAM NDUFA7 SLC25A17 FNBP1 LAMP3 CCDC69 GALNT7 YEATS2 GLT1D1 SPECC1 DOK6 KIAA1958 MYO1E GPM6B PLEKHA5 CLNK SLC7A11 POGLUT1 NEGR1 MYLK FGL2 DSE DCLK2 C1orf54 RBPMS CLN5 FOXN2 APOL1 COBLL1 CD80 SDHA CALR SH3BP4 BID CCND1 TAP1 SPNS3 KCNK10 FIP1L1 UBE2J1 DLGAP4 EDEM1 NUBPL LCP1 RHEX SYMPK MAP4 PAPLN RPL17 SULF2 RPL36A GNAO1 RAB15 WDR83OS NBN ATP1A1 POLE LRP8 CEP128 PAK3 IRF8 TAPBP PABPC1 MYO9A DNASE1L3 FLOT2 CEP164 SLC9A7 LRRK2 FAM81A PPM1J MTUS2 RUNX3 HSH2D HELLS BARD1 NR1H2 VRK2 MYEF2 AKAP6 MREG P2RY14 CLEC4C RGCC PLPP1 CLEC9A ERC2 CCSER1 HACD2 ACAA1 RPS2 HDAC9 ZBTB46 CTBP1 SCARF1 CUX2 TMA16 RPL22 SH3D19 KCND3 CBL SSX2IP SMAD3 FAM149A RAB11FIP3 CEP85 SH3RF2 MAP3K20 ZDHHC17 SLC25A33 HDAC2 UIMC1 DNAJC15 C12orf75 HLA-DQA1 ADCY3 NETO2 RAVER2 TASP1 NGDN KLHL6 HLA-DQB2 TRIM5 ID2 TJP2 GDPD5 PTPRE DOCK10 ATAD2B JCHAIN MCL1 GNL3 E2F5 ZNF462 RPL34 ELOVL5 CLCN4 CYYR1 ZBTB10 HS3ST3B1 SIPA1L3 NFAT5 MRTFA CPVL WDFY4 ZFAT FLT3 HS3ST1 VARS1 SEMA4A LRBA PTTG1IP SLCO5A1 TMEM229B CBX6 LONRF1 DACH1 ADA2 BTLA PIGZ CYFIP2 CERS6 TOMM34 SLC12A2 IDO1 NET1 XCR1 PAK1 MORN3 NQO1 EIF3A CYB5R3 DYSF ATP6V0A2 B4GALT4 PAWR GDI2 FKTN LHFPL5 DPP4 PKP4 FKBP14 FUT8 AP1S3 FBXO22 ST18 GALNT3 PLEKHM3 PLBD2 SNX20 RPL36 IFT20 MAPKAPK2 PPM1H CDH23 PHLPP2 SHOC2 NBPF12 CIITA DIPK1A DYNC1LI1 SLC35E4 PTK2 MAPK1IP1L SLC38A1 LACC1 CAMK2D UST SPPL3 EGLN3 KIRREL3 HPS5 PON2 PIK3CB CD226 FLNB FARS2 TOX HNRNPAB CSF2RA SAMD12 HLA-DRB1 SMPD3 HLA-DPB1 RGS7 ZEB1 CEP83 UHRF1 TIFAB ATG3 CBFA2T3 CD48 ANPEP SLAMF7 ASAP1 RPS8 CDK11A USP12 TCEA3 TMEM167B NAAA SUGP2 HLA-DPA1 NREP RPL31 NCAM1 CD93 NIBAN3 RCC2 RELB OXSR1 ORC4 MAP4K3 YWHAQ ITGA4 SUB1 SLC1A5 MMP25 LRRC1 SLC41A2 COL24A1 COX7C ATF5 RAB8B TRAF1 ST3GAL4 CD274 CTSZ TAMALIN CD74 TRIT1 SLC24A4 BRI3BP CNGB3 RDX CPNE3 POLR1F PLEKHG4B AP3M2 CST3 IER5 REPIN1 ACTN1 USP46 NLRC5 SORBS2 PXYLP1 F11R GPT2 CDH2 LMO4 NCALD PTP4A2 P2RY6 VAC14 SEC13 PKP2 SLC71A2 UVRAG GOLGA8B CACHD1 BANK1 RBBP7 ARHGAP17 VIM RAB7B SCRN1 DAPP1 EXOC6 SLC35F3 ROGDI NR4A3 UGCG SLC7A1 SERP1 ADGRG5 PARVG ADAM19 LYRM4 SIRAL2 CSGALNACT2 RFTN1 RPS27 BCL7A GUCY1A1 IRAK2 RPLP1 OTUD4 APOL3 CEP43 CDK2AP1 TENM4 RAB7A EED NCAPG NFKB1 ZNF468 AFF3 MTERF2 AIM2 BASP1 TRABD ENOX1 CDS1 NAP1L1 NBEAL2 TRERF1 IL16 EIF2A NBPF11 FGR CD40 CCDC12 MCOLN2 PTPRS SMCO4 CSNK1E RUBCNL FRY SDK1 BCL11A PHEX STRBP S100A10 BZW2 SLAMF8 NCOA7 MPP3 PTK7 CDKL5 C1orf21 BCL2A1 ZNF487 PLEK FZD6 CAPN15 AUTS2 ASB2 PTPN1 CCNG2 PDE4B SRD5A1 CXCL10 TRIM26 ATP10A SETBP1 FNIP2 RASSF2 PPT1 ZNF366 AHI1 MAP2K6 SERPINB9 VAV3 SLC1A4 PLXNA4 LY75 EPHB1 APP BIRC3 HLTF SPMIP2 ARMCX5-GPRASP2 CRYBG3 BCR SVIL IDO2 TMEM260 SRC
Column: 41467_2025_62964_MOESM10_ESM.xlsx-cDC1_pDC-gene

Genes (52): IFIT1 SAMD9 ZC3HAV1 HELZ2 DKC1 IFIT3 HDGFL2 IRF7 EPSTI1 E2F2 PARP12 PARP14 IFIT2 IFI44 ZNFX1 GCH1 OAS2 BST2 UBA7 USP18 SHFL CXCL1 RSAD2 OASL MX1 CIMAP1B PRC1 DDX60L SCO2 XAF1 HERC6 DDX60 HERC5 IQCM MX2 IFI44L OAS3 IFI6 CMPK2 ETV7 CRISP1 PLSCR1 FAM131B PDE4B OAS1 LIPA IFIH1 SAMD9L IFI35 CDH18 ARNT2 AGRN
Column: 41467_2025_62964_MOESM11_ESM.xlsx-Adipo-gene

Genes (79): CCL2 CARD18 C17orf100 JUN PDK4 CCL8 ADAM23 IDO1 IFIT2 GADD45B ZNF474 MT2A OR52K1 ADAM28 HBB IFIT3 ABCA8 IQGAP2 IFI6 TULP2 IFI30 ZBP1 ATF3 IGSF9B BTC CDKN1A OASL FHIP1A COL5A1 CNTN1 CXCL10 NCKAP5 MSH4 DAAM2 GSG1 EPHA6 MX2 TEX14 SAT1 VSIG10L PLEKHG2 COL6A2 PTGS2 RTP4 OR10A6 POLQ CXCL11 SMPD3 PRSS12 LAX1 SECTM1 TNFSF18 USP18 RSAD2 TTLL9 H1-8 SCN9A COL1A1 DOK6 THEMIS2 SLC43A2 ISG15 GALNT17 SLC38A5 PRC1 BMPR1B SOCS3 ZFP36 FOSB CRACD THSD8 VWA1 DCN DENND2A SLFN12L NOX3 LSAMP IFNA5 TLDC2
Column: 41467_2025_62964_MOESM11_ESM.xlsx-artEC-gene

Genes (25): NFIB ZRANB2 ASH1L EBF2 SREBF2 MACF1 ATXN1 ZCCHC7 LVRN PDLIM5 CDH11 TRIM71 APOD FAF1 ARGLU1 EIF4G3 RASAL2 MKLN1 EXOC4 ZFAND3 BNC2 NAALADL2 ZBTB7C LUC7L3 BIRC6
Column: 41467_2025_62964_MOESM11_ESM.xlsx-damageSC-gene

Genes (121): ALKAL2 MX1 MYLK2 TNC LMCD1 ANK3 NPFFR1 METTL18 IFI44L STX3 PSG6 RUFY4 FLNB RAP1GAP2 NEURL1B ABCB1 IFIT2 ADAMTSL5 MYO16 KLF4 CABLES1 KIF23 TMEM130 ENTPD1 SMIM26 WSCD2 PCDHAC2 GM2A SCGB1A1 CSRP1 OAS3 IER5L KLF2 CLIC5 ISG15 TUBB MT-ND6 ECHDC3 APOL6 NLRP1 HERC5 ARHGAP8 LYPD4 NUDT18 SLFN13 IRF7 MYO1E ADAMTS4 POU6F2 JUND CDH1 TES DDX60L IFIT3 TMC6 ADM PARP14 SLFN12L MYBPHL ATP1A1 CMPK2 QPRT SFRP2 CSRNP1 GBP1 TSGA13 LSAMP NAV2 PAQR5 COL8A2 OAS1 SLC2A1 GNG7 NMNAT2 SDC4 EPSTI1 CCDC194 LDB3 ABLIM2 ALOX5 FBXO39 NLRC5 CHST15 WDR62 FOXD1 NOTCH3 ITGA7 PLLP FAM89A PRKCG PTGIS MTSS2 CD9 IFIH1 HLA-E PIK3R3 MX2 OASL COL23A1 PRDM16 PRAP1 XIRP2 ZBTB7C UQCR10 CRACD CXCL14 IL34 PSMB9 IFI6 LIPC HERC6 CACNA2D3 ITGA6 CDC50B RSAD2 HEXIM2 CCDC3 PRR15L OLFML2A LIMS2 OAS2
Column: 41467_2025_62964_MOESM11_ESM.xlsx-endoC-gene

Genes (66): NKAIN3 TULP2 RPL8 LRRC8C ZNF726 PAQR5 MCOLN3 OASL CARD10 OAS1 PRKCG PTN DNPH1 ACTG2 CDS1 KEL TLL1 CMPK2 RPL35 PDK4 KLF2 ANXA8 MPP7 ZNF229 IFIH1 PTPRZ1 HAND2 HERC6 MX1 ITLN1 THSD8 EXOC3L1 RPL3 NEFM RSAD2 CYFIP2 DNAJC6 DDT IRF7 PLLP EPSTI1 IFI44L IFI6 AFAP1L2 SPTB BMP7 TIMM8B IGFBP2 ANO2 CCL13 RPL18A MX2 SLFN13 KLF4 OAS2 CAVIN2 B3GALT9 LYPD4 CBY3 KIAA1549L SLFN12L IFIT2 RASGEF1C GABRG3 ANAPC15 OAS3
Column: 41467_2025_62964_MOESM11_ESM.xlsx-epiC-gene

Genes (11): IFI44 FOSB RSAD2 RPL22 JUN IFI44L MX1 TUBA1A RPL35A GCH1 PDGFB
Column: 41467_2025_62964_MOESM11_ESM.xlsx-LEC-gene

Genes (82): JUN FBXO39 IFIT2 CD83 EXOC3L1 PLEKHG2 IRF7 OTUD1 RUFY4 TRIM69 NAMPT IFIT3 TMEM223 SPCS1 DUSP6 GRIK2 IFIT1 ANKRD62 TMEM107 PPIL1 SMIM15 KCNN3 MRPL57 C9 DTD2 CCDC194 KLF2 ASTL RRP12 MYADM NUP62CL DNAJA1 RETREG1 HELZ2 IFI44L CXCL10 ADM5 ZNF185 IFI6 OASL ZNF776 CD69 FFAR2 FFAR3 EGR1 GMPR IGSF10 TEX14 ATF3 KLF6 DTX4 H2BC21 MCL1 MLF1 C12orf57 ANXA1 HESX1 USP18 ZCRB1 GCH1 FOSB ALAD THSD8 GPR156 TSC22D3 BDH1 MX1 NUDT7 KLF4 IGSF11 ZBP1 CCL2 LAG3 PDK4 OAS2 CSRNP1 DUSP1 FLYWCH2 TSPOAP1 PRKCG RHBDL3 CCL8
Column: 41467_2025_62964_MOESM11_ESM.xlsx-Macro2-gene

Genes (28): MX2 SYCE3 SAMD9 SAMD9L XAF1 EPSTI1 DNAJA1 STAT1 FOSB APOL6 PLEKHG2 IRF1 KLHDC7B ANXA1 TIPARP KLF6 MYADM JUN TNF TMEM140 CFAP45 TRAF1 OASL DDX60 RSAD2 PARP14 MX1 IFI44L
Column: 41467_2025_62964_MOESM11_ESM.xlsx-Mast-gene

Genes (151): MICA B4GALNT4 FIBCD1 ST8SIA4 MRC1 SRPX2 NNT NAT14 SLC1A3 TNFRSF19 CD4 SYCE1L CDH11 C1orf21 GLIPR2 MS4A7 HEBP2 ZMIZ1 MEF2C PARP8 STAB1 PAPPA LRRK1 CTSC NLGN1 SEMA6D ADAMTS10 PLAC9 AMOTL1 PGGHG FARP1 COL15A1 PRELID3B SERPING1 ST3GAL1 CORO2B IFI44L IL4R CD14 ADIRF OPCML ADAM19 TLR2 AGMO ABCA6 AXL REPS2 CD53 L3MBTL4 RUBCNL LZTS1 VSIR NHSL1 ETV5 ORAI1 PDZRN3 CD44 MOXD1 ADGRA2 ASAP3 EHBP1L1 CNKSR3 CD74 EPSTI1 PMEPA1 NTNG1 CLEC2B ATP10A ARHGAP6 OSMR COL1A1 PLK5 ZSWIM4 LGR5 PSD3 SOBP PCDHB4 F2R NECAB1 MTSS1 ATP8B4 ABR PALD1 ARAP2 HGF SLFN12L CYBB ZBTB33 COL16A1 TGFBI MAP3K5 SLIT3 OSBPL10 SCN1B XKR4 CDH22 SLFN11 ZHX3 TTLL7 FZD4 SLC35F1 ERC1 TNXB ELAPOR2 RBPMS SEPHS2 FOSB PLCL2 ANKRD33B RTN1 HCK GAS6 NRP1 PDPN CCN3 PLCB4 APOBEC3C NIBAN1 TCF4 PID1 KCNT2 F13A1 IGFBP2 MCC CIITA ABCA8 ITGA4 HLA-DRA COL6A1 C8orf88 DAB2 ATP2B2 AKAP12 ROR1 RARRES2 FCHSD2 ADH1B DCN RAB31 NRP2 LRCH2 GBP2 ETS1 LMOD1 APBB1IP PLEKHA5 SLC52A2 HLA-DRB1 TSPAN32 DENND2A DOCK8
Column: 41467_2025_62964_MOESM11_ESM.xlsx-mySC-gene

Genes (94): IL13RA1 B3GNT3 MX1 IFI44 SAMD9 PPIF BATF2 MYOZ1 FGD2 TEX14 EMB THEMIS HMCN1 MMP16 MRPL23 IFIT2 KLHL4 IFI6 OR52K1 PDE3A LAMA1 RHOBTB1 ARRB1 NUAK2 ADGRG1 OASL TUBA8 SYT5 TLCD2 TRIM34 C12orf75 CSF2RA PLA2R1 SCNN1B USP18 CALCRL ADAMTSL1 SNTG2 OR52N4 HERC5 EMILIN2 IFIT1 MYC RASEF IFIT3 SULF1 TLR2 HLA-DPB1 LIMCH1 ARHGAP25 ESCO2 EGR1 RSAD2 CDC42EP3 PLSCR1 CLVS2 PNPT1 HGF PRKAR1B DDX60L MAN1C1 EPSTI1 KCTD8 TRIM22 IFI44L NKD1 COL12A1 HERC6 AQP1 OAS3 AFF3 FOS RSPH14 SPECC1 TGFBI TRIM5 APBB1IP FOSB DAB2 IL10RA LY75 NRP1 HRH1 MX2 TRIM6 KLF4 NLRC5 DGKQ CMPK2 ISG15 PPP1R14D IFIH1 OR56B1 HSD11B1L
Column: 41467_2025_62964_MOESM11_ESM.xlsx-nmSC-gene

Genes (88): PDGFD FBXO39 DDX60L MYLK2 H4C2 CSRNP1 KCND2 MT2A IER3 EPSTI1 ZFP36 TMT1B CCL2 C9orf40 IFI6 KLF2 IFI44L KLF10 ADAMTS1 USP18 MT1M IFIT3 XAF1 FOSB ADAMTS15 ITLN1 OASL SAMD9L GADD45B MT1E JUN FOS MX2 BATF2 CDKN1A DUSP1 DAZL SOCS3 LRRC45 CCN1 CRISPLD1 RERGL OAS3 BNC2 ISG15 MEI1 SLC25A18 RSAD2 KLF4 MFAP5 DNAI3 NMI IFIT2 RND3 NFKBIZ CCDC89 PRKCG MT1A CCL8 IRF7 IFIH1 PLSCR1 IFIT1 IFI44 EGR1 MX1 IFI35 SEMA3E HELZ2 CMPK2 OAS2 ABCA2 IER2 ATF3 MYC NPR3 OAS1 NR4A1 GADD45G HERC5 RHOB CCN2 RXFP1 PDK4 P3H2 BTG2 TULP2 HERC6
Column: 41467_2025_62964_MOESM11_ESM.xlsx-PC1-gene

Genes (91): FOS TNS4 MT1E H1-8 IRF7 TEX14 SPATA32 JUN BNC2 KLHDC7B PLEKHA4 RSAD2 EGR1 CCL2 MT1M IFI44 MX2 KLHL4 GPR21 KCTD8 ELOVL3 HERC5 MFAP5 MT2A ARC CDKN1A JUNB ISG15 LPAR1 ENO4 MPIG6B OAS3 LIPA TSSK6 NFKBIZ HERC6 CERS1 IFIT1 GBX1 PLA2G10 IFI44L PDK4 SPINK4 FKBP5 IGDCC3 IL23A GADD45B TMPRSS4 RAB44 CCL8 XAF1 MX1 OR2A2 OAS2 MYC SHROOM1 BATF2 C20orf173 POU2F3 MT1A IFIT3 SOX9 RASD1 FOSB TULP2 SAMD4A PLSCR2 GPRC5A THSD8 NLGN4Y IFIT2 ETV7 EPSTI1 EPB42 ADAMTS4 BTG2 TUBA8 USP18 SLFN12L OASL IFI35 CMPK2 RAB17 DDAH1 ZFP36 OAS1 ABRA FBXO39 PCDH11Y SOCS3 IFI6
Column: 41467_2025_62964_MOESM11_ESM.xlsx-PC2-gene

Genes (51): KLF2 IFI6 RPS23 RSAD2 ZFP36 OASL PHGDH ROBO3 PAQR6 DDX60L PDK4 TBL1Y DOK6 CMPK2 SMIM29 VWC2 NMUR1 RPS25 IFI44L MID1IP1 SLFN12L STMN1 OAS2 TAX1BP3 LZTS1 TNFAIP2 ECHDC3 MX2 USP18 CSRNP1 EID1 RPS10 C8A MX1 OAS1 RPL35 FITM1 HERC6 IRF7 RPL29 EPSTI1 IFI44 ISG15 HELZ2 FBXO39 ASB17 MELTF COL15A1 OAS3 FGF4 ADSS1
Column: 41467_2025_62964_MOESM11_ESM.xlsx-periC1-gene

Genes (65): OAS1 ISG15 EID1 SLFN12L SNAI1 P2RY11 PLAAT1 DEFB127 IFIT2 COL18A1 ECHDC3 MEX3D IRF7 SMIM26 KLF2 EPSTI1 HERC6 ATP1A2 IFI44L CCR10 H2AJ SLFN13 SLC15A3 NFKBIZ RNF157 SPMIP10 RSAD2 SOX9 POP7 H2BC21 OASL HELZ2 RTN2 ZFP36 CMPK2 TNFSF10 IFI44 OAS2 RPS10 C22orf31 RIGI IFIH1 SHC3 IFI6 NDN PDK4 ADSS1 DDX60L TYRO3 C7 CD80 CA2 MX2 LZTS1 MX1 IL20 ATP12A PAMR1 IL1R2 SLFN5 RPL29 OAS3 TSPAN1 SLC8A1 SELE
Column: 41467_2025_62964_MOESM11_ESM.xlsx-periC2-gene

Genes (10): BTG2 ZFP36 PPP1R15A FOS ID1 NFKBIZ PTPRT TULP2 KLF2 SLC1A2
Column: 41467_2025_62964_MOESM11_ESM.xlsx-periC3-gene

Genes (13): IFIT1 OLFM3 MX1 G6PC2 GALR1 SPDYE5 FOSB USP9Y EDDM13 TMEM47 IFI44L DDX60L IFI44
Column: 41467_2025_62964_MOESM11_ESM.xlsx-repairSC-gene

Genes (20): FOSB CCL3 UNKL AMPH LAMP3 CSRNP1 AREG CD5 AFF3 IRF7 IFI44L SSBP1 TRIOBP CNPY2 CD69 ISG15 ZNF101 ZNF580 CCL4 PCNP
Column: 41467_2025_62964_MOESM11_ESM.xlsx-T_NK-gene

Genes (100): MSX2 ETNK2 CXCL11 SPINK4 GHRHR AANAT CCL8 ADAMTS1 CXCL10 SOCS3 FOSB RUFY4 SLC25A45 DOK5 ZFP36 LGALS14 MX1 PEBP1 TEX14 JRKL RNASET2 MSH4 TRIB1 SLC25A47 C3orf80 RPUSD2 PCNA PLEKHF1 ISG15 FAM187A H1-8 OASL USP18 CCL17 TCEAL8 MPIG6B OR11L1 CRHR2 TNS4 IFI6 CATSPERD H2AJ SAT1 PPP1R3C CFAP57 TIMM13 ETV7 FGFRL1 IFIT2 CXXC5 RSAD2 SHISA4 CENPB PLA1A IFIT3 TULP2 NINJ1 ATF3 FBXO41 PRPH2 TNFSF18 MT2A LMOD3 ROBO1 TMEM250 OAS2 ISG20 EPB42 PDZD11 TIMP2 P2RY14 MX2 AVPI1 C1orf232 OAS3 CCN4 SLC38A3 HAS2 JUN TRAPPC3L RGS8 CD7 PRICKLE1 FAM25A NAT14 CDKN1A CCL11 ANXA1 RAB7B IDO1 EVA1B ART3 PTGES3L ZBP1 VCAM1 MZT2A BATF H3C1 SELPLG TBCC
Column: 41467_2025_62964_MOESM11_ESM.xlsx-ven_capEC1-gene

Genes (43): MRPS24 PDE3A KCNAB3 SLC44A3 FMC1 OAS2 AMOTL2 ZFP36 TULP2 ZBP1 HTRA1 USP18 SELPLG OAS3 IFI44L STC1 KLF4 FUZ TDRD5 EGR3 ZAR1L IFIT3 LMOD3 MSR1 ISG15 COPRS PTGS2 KAT8 CDKN1A FOSB IFI6 IFIT2 OASL EPSTI1 TEX14 CXCL2 ETV7 PLA2G10 MX2 DDT S100A6 BATF RSAD2
Column: 41467_2025_62964_MOESM11_ESM.xlsx-ven_capEC2-gene

Genes (12): CCL3L3 IFIT3 RSAD2 ISG15 UTY IFI6 MAPK8 IFIT2 LPL MX2 FOSB FOS
Column: 41467_2025_62964_MOESM11_ESM.xlsx-venEC-gene

Genes (15): CYP2C18 PTCHD4 DDX60L MX2 ADGRF3 PAMR1 CRISPLD2 USP18 RSAD2 SAMD15 IFI44L NRG3 OGN HERC6 BTG2
Column: 41467_2025_62964_MOESM11_ESM.xlsx-VSMC-gene

Paper: PMC12375038 (part 17 of 17)
